Paper: PMC12024993
Source: Rummagene, which extracts columns of genes from supplementary tables. Genes are given as human symbols even where the study used another organism, and not in the table's order.

Column: biomedicines-13-00880.nxml-Table_3-Symbol
Genes (26): AARD ACTB ACTG1 APOC3 BTG1 C8G CACNB3 CFB CLEC4G CSAD DUSP19 GNPDA1 KASH5 LCP1 NAA10 S1PR1 SAA1 SATL1 SERPINA3 SERPINC1 SKAP1 SNRNP25 TFF2 TFPT TMED3 TMEM44
